Paper: PMC12885198
Gene lists read by software from the paper's tables and supplementary files (Rummagene). Names were converted to human gene symbols, whatever the organism studied; row order is not kept.

Column: ABR-14-169.nxml-Table_2-Gene
Genes (14): NEDD4L CELF4 NFATC1 RASA3 PCDHGA1 FGF14 CABLES1 RASSF1 N4BP2L1 TREX1 TBX3 ZSCAN30 ONECUT2 COL4A2
